Source: Rummagene, which extracts columns of genes from supplementary tables. Genes are given as human symbols even where the study used another organism, and not in the table's order.

Genes (39): SYNPO2 NIN PSG1 HFM1 DPP4 GRID1 SERPINB13 TRIM33 SERINC1 RALGPS1 KAT6A TOX COX15 HAGH ABCB7 SPAG8 RAB1A ZNF469 EFS PAIP1 SMAD2 IRF2BP1 ASXL3 NEUROG2 TM9SF2 AMPH FAM117A UTP23 MYH10 STXBP5L MAP3K2 CTLA4 LEPR CHRAC1 MOSPD1 MED27 ZKSCAN8 ELMOD1 CDH2
Column: 41598_2024_51487_MOESM3_ESM.xlsx-1519-Gene_Symbol
Caption: involved. Using miRDB, we predicted the target genes for these miRNAs (http://www.mirdb.org) (Supporting Data **S3**)  Supplementary Information 3

Genes (10): CRACDL AXIN2 CCR1 ZNF124 NDP CCDC68 CDH6 SHISA7 CSDE1 TIMM23B
Column: 41598_2024_51487_MOESM3_ESM.xlsx-3244-Gene_Symbol
Caption: involved. Using miRDB, we predicted the target genes for these miRNAs (http://www.mirdb.org) (Supporting Data **S3**)  Supplementary Information 3

Genes (181): PIGA RNF38 ABCB7 BCL2L11 INHBB MEOX2 RMND5A SESN2 POU3F2 AP4E1 FAM168B CYB5R4 LDLR ACVR1 B4GALT6 SYNJ1 SECISBP2L MED12L TNRC6C DMXL1 CDK5R1 TBC1D8 ESRRG RAB34 VPS37A FBN1 NCKIPSD GLRX5 BAZ2B TENT2 A4GNT NHS CYTH3 MRGPRX3 ITGB8 NPTN SIK1 AGFG1 ZDHHC17 KRT76 CS NPEPL1 ADGRB3 YTHDC2 ESR1 RBM24 BMP3 CAND1 COL4A1 UHMK1 LMTK2 CCT6A SMS GADD45A NRP1 TXNIP XPO4 AKAP1 PNPLA6 MMP10 ATP11A OSBPL11 LIPA HBS1L DCP2 TMEM63B SESTD1 SNAP91 RANGAP1 GRID2 EPN2 E2F7 MTCL1 LEPROTL1 SPTY2D1 KLF6 HECW2 ATP6AP2 NFAT5 JMY UBE2D3 PITPNM2 PHF3 CCDC6 KAT7 MACIR MXD1 BTBD3 ARHGAP21 DENND4C B4GALT5 CDKN1B ADGRF5 SKIDA1 TGIF2 SNX27 ZDHHC7 ZNF804A ROBO2 NR2C2AP YWHAB TMEM170A PIK3C2A KCTD16 ATG14 CLCN6 ADAM22 ERBB3 KIAA0232 ERRFI1 LRP2 ARL6IP1 F3 JARID2 STARD13 TANC1 MAP3K9 RPS6KA5 SZRD1 TMEM9B SRSF11 BICC1 HOMER1 PHF20 ZFYVE26 LBR CDC14A NPTX1 KIAA1217 PRKCZ CDK19 SNN ATP4B EYA3 MAP2K1 NEURL4 SLC24A3 VCF1 S1PR1 PLAA FAM43A EOGT PPP1R10 USP33 WDR47 RC3H1 ADAMTS19 CDH20 SOS2 ZDHHC23 SLC25A44 GTF2H1 CBLB PPP6R1 ARHGEF12 GPM6A ANGEL2 C1GALT1 CABP7 TMED7 WNT1 TNRC6A KMT2A MMP15 INO80 DOCK6 ARL8B TGFA ROBO1 FXR1 RASSF8 HOXC8 DNMT1 QKI DDX6 GMFB VSIG1 DICER1 RALBP1 BTAF1 SGCB
Column: 41598_2024_51487_MOESM3_ESM.xlsx-148a-3p-Gene_Symbol
Caption: involved. Using miRDB, we predicted the target genes for these miRNAs (http://www.mirdb.org) (Supporting Data **S3**)  Supplementary Information 3

Genes (65): MED13 MEX3B MT1M CHMP5 EDEM3 CTNNBIP1 MOXD1 CPEB2 MED23 TMEM248 LRRC40 NRIP1 LASP1 FAN1 EHF FGF18 INHBC ZMYM4 RPIA DSG2 UCHL5 SFRP2 BCL6 KDM6A ARHGAP21 ATP2C1 ATAD2B STIM2 ZFP28 PLEKHG4 CGN PPP2R5A ABCD3 FAM204A ZFAND6 SCAI FRK HOXD13 ABHD5 OSBPL11 C17orf58 ZNF860 ARMCX2 ABHD18 IMMP1L ELAVL2 CDK8 RLF ARK2N API5 PGBD2 CELSR2 LSM12 COL4A1 PYROXD1 ATXN7 CHD2 PLGRKT MYPOP SGCB CNTN2 DPYSL2 CHSY1 GABRA4 SUDS3
Column: 41598_2024_51487_MOESM3_ESM.xlsx-224-5p-Gene_Symbol
Caption: involved. Using miRDB, we predicted the target genes for these miRNAs (http://www.mirdb.org) (Supporting Data **S3**)  Supplementary Information 3

Paper: PMC10786931
